Paper: PMC11267969
Gene lists read by software from the paper's tables and supplementary files (Rummagene). Names were converted to human gene symbols, whatever the organism studied; row order is not kept.

Column: 13000_2024_Article_1521.nxml-Table_2-Gene
Genes (22): ALOX12B CCND1 CCND3 CDH1 CDK6 CHEK1 FGFR2 FOXP1 HGF IDH1 KDM5A KMT2C KMT2D LMO1 MDC1 MLH1 MSH3 MYC PAK5 PIK3CD POLE TP53
